Paper: PMC5902396
Source: Rummagene, which extracts columns of genes from supplementary tables. Genes are given as human symbols even where the study used another organism, and not in the table's order.

Column: MGG3-6-200-s002.xlsx-Supplemental_Table_1-Supplemental_Table_1
Caption: lie in genes previously associated with cardiac conditions, using a predefined gene list (Table **S1**)  Click here for additional data file
Genes (205): ABCD2 ABCD3 ACAA1 ACOX2 ACTC1 ACVR2B ADAMTS10 AGGF1 AGPS AKAP9 ALX3 AMER1 ANK2 ARL6 ARX ATIC ATRX B3GLCT BBS1 BBS10 BBS12 BBS2 BBS4 BBS5 BBS9 BCOR BMPR2 BRAF CACNA1C CACNB2 CASQ2 CAV3 CBL CCBE1 CCDC28B CCNQ CEP290 CFC1 CHD7 CITED2 COL18A1 COL2A1 CREBBP CRELD1 DHCR24 DHCR7 DLL3 DNAH11 DNAH5 DNAI1 DPM1 DSC2 DSG2 DSP DTNA EHHADH ELN ERCC4 ESCO2 EVC EVC2 EYA1 FANCA FANCB FANCC FANCD2 FANCE FANCF FANCG FANCI FANCL FANCM FBN1 FBN2 FGD1 FGF10 FGF8 FGFR2 FLNA FLNB FOXA2 FOXC1 FOXC2 FOXF1 FOXH1 FOXL1 G6PC3 GATA4 GDF1 GPC3 GPD1L HAND2 HCCS HCN4 HOXA1 HRAS IDI1 IGBP1 ISL1 JAG1 JUP KCNE1 KCNE2 KCNE3 KCNH2 KCNJ2 KCNJ5 KCNJ8 KCNQ1 KMT2D KRAS LBR LEFTY2 LMNA LRP5 MAP2K2 MAP3K1 MED12 MED13L MEF2C MGAT2 MID1 MKKS MKS1 MYCN MYH11 MYH6 MYH7 NF1 NIPBL NKX2-5 NODAL NOTCH1 NOTCH2 NPHP3 NRAS NSD1 NSDHL OCTN3 PAX3 PEX1 PEX10 PEX12 PEX13 PEX14 PEX16 PEX19 PEX2 PEX26 PEX3 PEX5 PEX6 PHYH PKP2 PQBP1 PRKAG2 PRKAR1A PTEN PTPN11 RAB23 RAD51C RAF1 RANGRF RBM10 RECQL4 ROR2 RPS19 RYR2 SALL1 SALL4 SCN1B SCN3B SCN4B SCN5A SCP2 SETBP1 SHOC2 SIX6 SLC29A3 SLX4 SMYD1 SNTA1 SNX3 SOS1 SOX2 SOX9 TBX1 TBX20 TBX3 TBX5 TFAP2B TGFBR1 TGFBR2 TMEM43 TP63 TRIM32 TTC8 TWIST1 UBR1 VPS33B WDPCP WNT3 ZEB2 ZFPM2 ZIC3
